Paper: PMC12057209
Source: Rummagene, which extracts columns of genes from supplementary tables. Genes are given as human symbols even where the study used another organism, and not in the table's order.

Column: 12888_2025_6899_MOESM1_ESM.xlsx-Supplementary_Table_05-Table_S5_The_candidate_pleiotropic_genes_identified_between_MAGMA_and_ones_annotated_by_CPASSOC
Genes (71): ABHD5, AKAP6, ALDH1A2, ANO10, ARHGAP39, ARTN, ATP5F1B, ATP6V0B, AUTS2, B4GALT2, BAZ2A, C8orf82, CACNB2, CCDC24, CDC20, CDH8, COL19A1, COL9A1, DPH2, DUSP6, ELOVL1, FOXP1, FOXP2, FTO, GABRB1, GAPVD1, GIPR, HSPA5, HYI, IL18R1, IL18RAP, IPO13, KCNQ5, KDM4A, LRRC14, LRRC24, LSM6, MDGA2, MED8, MEF2C, METTL15, MPL, NACA, NCK1, NKX2-2, NKX2-4, NRXN3, PCCB, PRIM1, PRUNE2, PTGES3, PTPRF, QPCTL, REELD1, SLC35G2, SLC6A9, SLC9A2, SLC9A4, SNRPD2, SORCS3, ST3GAL3, STAG1, SZT2, TBC1D22A, TIE1, TMEM108, TMEM161B, TMEM200C, VGLL3, XRN2, ZFP64

Column: 12888_2025_6899_MOESM1_ESM.xlsx-Supplementary_Table_05-Unnamed_1; 12888_2025_6899_MOESM1_ESM.xlsx-Supplementary_Table_05-Unnamed_24
Genes (70): ABHD5, AKAP6, ALDH1A2, ANO10, ARHGAP39, ARTN, ATP5F1B, ATP6V0B, AUTS2, B4GALT2, BAZ2A, C8orf82, CACNB2, CCDC24, CDC20, CDH8, COL19A1, COL9A1, DPH2, DUSP6, ELOVL1, FOXP1, FOXP2, FTO, GABRB1, GAPVD1, GIPR, HSPA5, HYI, IL18R1, IL18RAP, IPO13, KCNQ5, KDM4A, LRRC14, LRRC24, LSM6, MDGA2, MED8, MEF2C, METTL15, MPL, NACA, NCK1, NKX2-2, NKX2-4, NRXN3, PCCB, PRIM1, PRUNE2, PTGES3, PTPRF, QPCTL, SLC35G2, SLC6A9, SLC9A2, SLC9A4, SNRPD2, SORCS3, ST3GAL3, STAG1, SZT2, TBC1D22A, TIE1, TMEM108, TMEM161B, TMEM200C, VGLL3, XRN2, ZFP64

Column: 12888_2025_6899_MOESM1_ESM.xlsx-Supplementary_Table_05-Unnamed_8
Genes (71): ABHD5, AKAP6, ALDH1A2, ANO10, ARHGAP39, ARTN, ATP5F1B, ATP6V0B, AUTS2, B4GALT2, BAZ2A, C8orf82, CACNB2, CCDC24, CDC20, CDH8, COL19A1, COL9A1, DPH2, DUSP6, ELOVL1, FNDC3A, FOXP1, FOXP2, FTO, GABRB1, GAPVD1, GIPR, HSPA5, HYI, IL18R1, IL18RAP, IPO13, KCNQ5, KDM4A, LRRC14, LRRC24, LSM6, MDGA2, MED8, MEF2C, METTL15, MPL, NACA, NCK1, NKX2-2, NKX2-4, NRXN3, PCCB, PRIM1, PRUNE2, PTGES3, PTPRF, QPCTL, SLC35G2, SLC6A9, SLC9A2, SLC9A4, SNRPD2, SORCS3, ST3GAL3, STAG1, SZT2, TBC1D22A, TIE1, TMEM108, TMEM161B, TMEM200C, VGLL3, XRN2, ZFP64

Column: 12888_2025_6899_MOESM1_ESM.xlsx-Supplementary_Table_06-Table_S6_The_significant_candidate_pleiotropic_genes_identified_between_MAGMA_and_ones_annotated_by_CPASSOC
Genes (56): AKAP6, ALDH1A2, ANO10, ARTN, ATP5F1B, ATP6V0B, AUTS2, B4GALT2, BAZ2A, CACNB2, CCDC24, CDC20, CDH8, COL19A1, DPH2, DUSP6, ELOVL1, FOXP1, FOXP2, FTO, GABRB1, GAPVD1, GIPR, HYI, IPO13, KDM4A, LSM6, MDGA2, MED8, MEF2C, METTL15, MPL, NACA, NCK1, NKX2-2, NKX2-4, NRXN3, PCCB, PRUNE2, PTGES3, PTPRF, QPCTL, REELD1, SLC35G2, SLC6A9, SNRPD2, SORCS3, ST3GAL3, STAG1, SZT2, TBC1D22A, TIE1, TMEM161B, TMEM200C, XRN2, ZFP64

Column: 12888_2025_6899_MOESM1_ESM.xlsx-Supplementary_Table_06-Unnamed_1; 12888_2025_6899_MOESM1_ESM.xlsx-Supplementary_Table_06-Unnamed_24
Genes (55): AKAP6, ALDH1A2, ANO10, ARTN, ATP5F1B, ATP6V0B, AUTS2, B4GALT2, BAZ2A, CACNB2, CCDC24, CDC20, CDH8, COL19A1, DPH2, DUSP6, ELOVL1, FOXP1, FOXP2, FTO, GABRB1, GAPVD1, GIPR, HYI, IPO13, KDM4A, LSM6, MDGA2, MED8, MEF2C, METTL15, MPL, NACA, NCK1, NKX2-2, NKX2-4, NRXN3, PCCB, PRUNE2, PTGES3, PTPRF, QPCTL, SLC35G2, SLC6A9, SNRPD2, SORCS3, ST3GAL3, STAG1, SZT2, TBC1D22A, TIE1, TMEM161B, TMEM200C, XRN2, ZFP64

Column: 12888_2025_6899_MOESM1_ESM.xlsx-Supplementary_Table_06-Unnamed_8
Genes (56): AKAP6, ALDH1A2, ANO10, ARTN, ATP5F1B, ATP6V0B, AUTS2, B4GALT2, BAZ2A, CACNB2, CCDC24, CDC20, CDH8, COL19A1, DPH2, DUSP6, ELOVL1, FNDC3A, FOXP1, FOXP2, FTO, GABRB1, GAPVD1, GIPR, HYI, IPO13, KDM4A, LSM6, MDGA2, MED8, MEF2C, METTL15, MPL, NACA, NCK1, NKX2-2, NKX2-4, NRXN3, PCCB, PRUNE2, PTGES3, PTPRF, QPCTL, SLC35G2, SLC6A9, SNRPD2, SORCS3, ST3GAL3, STAG1, SZT2, TBC1D22A, TIE1, TMEM161B, TMEM200C, XRN2, ZFP64
